Paper: PMC11609822
Source: Rummagene, which extracts columns of genes from supplementary tables. Genes are given as human symbols even where the study used another organism, and not in the table's order.

Column: cd-24-0018_supplementary_table_s8_suppst8.xlsx-Visium_Clusters_DEGs_LR_test_LF-Unnamed_0
Genes (211): ACTC1 ACTN2 AEBP1 AK1 ANK1 ANXA1 APOC1 APOE AQP3 ATP1A2 ATP2A1 AZGP1 BGN BIN1 BIRC2 BPIFB2 C6orf58 CAPG CCL28 CCN2 CD52 CD68 CERCAM CHCHD10 CHI3L1 CHIT1 CKM CLDN1 CLU CMYA5 CNFN COL10A1 COL11A1 COL12A1 COL1A1 COL1A2 COL3A1 COL5A1 COL6A1 COL6A2 COL6A3 COQ8A COX6A2 COX7A1 CRCT1 CRISP3 CRYAB CSRP3 CSTA CSTB CTHRC1 CTSB CTSD CTSK CTSS CTSZ CXCL14 CXCL9 CYBB DCN DEFB1 DES DMBT1 DMPK DSC2 DSG1 EEF1A2 ENO3 FABP5 FAM3D FBLN2 FBN1 FBP1 FCER1G FLNC FN1 FOS FTH1 FTL GJB2 GM2A GNAS GOLM1 GPNMB GSTP1 HSPB6 IFI27 IFI30 IL32 ITGAX ITGB2 JCHAIN JUP KLHL41 KRT13 KRT14 KRT16 KRT5 KRT6B KRT7 KRT8 KRTDAP LAPTM5 LCE3D LCN2 LDB3 LOXL1 LRRC26 LTF LUM LY6D LYZ MB MLPH MMP1 MMP10 MMP11 MMP12 MMP14 MMP2 MMP9 MUC5B MUC7 MUSTN1 MYBPC1 MYH2 MYH7 MYL1 MYL11 MYL12B MYL2 NBL1 NDRG1 NDRG2 NEB NRAP OBSCN PCOLCE PDE4DIP PDLIM3 PERP PI3 PIGR PIP PKP1 PLD3 POSTN PPP1R1A PRR4 PSAP PYGM RHCG S100A1 S100A11 S100A14 S100A2 S100A7 S100A8 S100A9 SBSN SCGB3A1 SEC11C SERPINA3 SFRP2 SFRP4 SLC11A1 SLC25A4 SLN SLPI SMPX SMR3B SPARC SPP1 SPRR1B SPRR2A SPRR2D SPRR2G SPTB SSR4 STAC3 STATH SYNPO2 TACSTD2 TCAP TCN1 TF TFCP2L1 TFF3 TIMP1 TIMP3 TMEM63A TNNC1 TNNC2 TNNI1 TNNT1 TNNT3 TPM1 TPM2 TRDN TRIM29 TTN TXNDC5 TYROBP VCAN VIM WFDC2 XBP1 XIRP2 YAP1 ZG16B ZNF106

Column: cd-24-0018_supplementary_table_s8_suppst8.xlsx-Visium_Clusters_DEGs_LR_test_LF-gene
Genes (210): ACTC1 ACTN2 AEBP1 AK1 ANK1 ANXA1 APOC1 APOE AQP3 ATP1A2 ATP2A1 AZGP1 BGN BIN1 BIRC2 BPIFB2 C6orf58 CAPG CCL28 CCN2 CD52 CD68 CERCAM CHCHD10 CHI3L1 CHIT1 CKM CLDN1 CLU CMYA5 CNFN COL10A1 COL11A1 COL12A1 COL1A1 COL1A2 COL3A1 COL5A1 COL6A1 COL6A2 COL6A3 COQ8A COX6A2 COX7A1 CRCT1 CRISP3 CRYAB CSRP3 CSTA CSTB CTHRC1 CTSB CTSD CTSK CTSS CTSZ CXCL14 CXCL9 CYBB DCN DEFB1 DES DMBT1 DMPK DSC2 DSG1 EEF1A2 ENO3 FABP5 FAM3D FBLN2 FBN1 FBP1 FCER1G FLNC FN1 FOS FTH1 FTL GJB2 GM2A GNAS GOLM1 GPNMB GSTP1 HSPB6 IFI27 IFI30 IL32 ITGAX ITGB2 JCHAIN JUP KLHL41 KRT13 KRT14 KRT16 KRT5 KRT6B KRT7 KRT8 KRTDAP LAPTM5 LCE3D LCN2 LDB3 LOXL1 LRRC26 LTF LUM LY6D LYZ MB MLPH MMP1 MMP10 MMP11 MMP14 MMP2 MMP9 MUC5B MUC7 MUSTN1 MYBPC1 MYH2 MYH7 MYL1 MYL11 MYL12B MYL2 NBL1 NDRG1 NDRG2 NEB NRAP OBSCN PCOLCE PDE4DIP PDLIM3 PERP PI3 PIGR PIP PKP1 PLD3 POSTN PPP1R1A PRR4 PSAP PYGM RHCG S100A1 S100A11 S100A14 S100A2 S100A7 S100A8 S100A9 SBSN SCGB3A1 SEC11C SERPINA3 SFRP2 SFRP4 SLC11A1 SLC25A4 SLN SLPI SMPX SMR3B SPARC SPP1 SPRR1B SPRR2A SPRR2D SPRR2G SPTB SSR4 STAC3 STATH SYNPO2 TACSTD2 TCAP TCN1 TF TFCP2L1 TFF3 TIMP1 TIMP3 TMEM63A TNNC1 TNNC2 TNNI1 TNNT1 TNNT3 TPM1 TPM2 TRDN TRIM29 TTN TXNDC5 TYROBP VCAN VIM WFDC2 XBP1 XIRP2 YAP1 ZG16B ZNF106

Column: cd-24-0018_supplementary_table_s9_suppst9.xlsx-MGC_spots_DEGs_LR_test_LFC_0_25-Unnamed_0
Genes (417): ABHD12 ABHD2 ABR ACE ACOT7 ACP2 ACP5 ACSL1 ACTB ACTR3 ADA2 ADAMDEC1 ADGRE2 ADGRE5 AGO1 AIF1 AKR1A1 ALCAM ALOX5 ANPEP ANXA11 ANXA2 ANXA5 AP2S1 AP5B1 APLP2 APOBR APOC1 APOC2 APOE AQP9 ARAP1 ARHGAP18 ARHGAP22 ARHGAP31 ARHGDIB ARHGEF11 ARPC1B ARPC2 ARPC3 ARPC4 ARPC5 ARRB2 ASAH1 ASAP1 ATF3 ATF5 ATOX1 ATP5F1E ATP6AP1 ATP6AP2 ATP6V0B ATP6V1A ATP6V1B2 ATP6V1F B2M BABAM2 BCAP31 BCAT1 BCL2A1 BNIP3L BRI3 C1QA C1QB C5AR1 CALM3 CALR CAP1 CAPG CAST CCDC88A CCL22 CCR1 CD14 CD163 CD164 CD276 CD37 CD4 CD44 CD52 CD53 CD63 CD68 CD74 CD81 CD84 CD9 CD99 CDH23 CEBPA CHI3L1 CHIT1 CIAO2A CIRSR CLIC1 CMTM3 CMTM6 CNDP2 CNPY3 COLGALT1 COMT CORO1C COTL1 COX5B COXFA4L3 CPM CREG1 CRIP1 CSF1 CSF1R CSGALNACT2 CST3 CSTB CTSB CTSD CTSH CTSK CTSL CTSS CTSZ CXCL16 CXCR4 CYBA CYBB CYP1B1 CYP27A1 CYTH4 CYTIP DAB2 DBI DNASE2B DOK1 DPP7 DPYSL2 EFHD2 EGR2 EIF4A1 EMILIN2 EMP3 EOGT ERO1A ERP29 EVI2A EVL FAH FAM20C FBP1 FCER1G FCGR2B FCGR3A FCGRT FCHO2 FDX1 FERMT3 FGR FLNA FN1 FNIP2 FPR3 FTH1 FTL FURIN FXYD5 GABARAP GAL GASK1B GCHFR GLIPR1 GLIPR2 GLUL GM2A GMFG GNAI2 GNAQ GNPTG GNS GPC4 GPNMB GPR137B GPSM3 GPX4 GRK3 GRN GSN GSTO1 HAVCR2 HCST HEXB HK2 HK3 HLA-A HLA-DMA HLA-DMB HLA-DPA1 HLA-DPB1 HLA-DRA HMG20B HPCAL1 HPGD ICAM1 IFI30 IFNAR1 IGSF6 IL10RA IL17RA IL1RN IL2RG IL4I1 IQGAP1 ITGA5 ITGAM ITGAX ITGB1BP1 ITGB2 ITGB3 JCHAIN KCNAB2 KIAA0930 KLHL6 KYNU LAIR1 LAMP1 LAPTM5 LCP1 LGALS1 LGALS3 LGMN LHFPL2 LIMD2 LIMS1 LIPA LITAF LPL LPXN LRP1 LSP1 LST1 LTA4H LYZ M6PR MACROH2A1 MAN2B1 MAPK13 MARCHF2 MARCO MATK MDM2 MFSD1 MFSD12 MGAT1 MMP12 MMP19 MMP7 MMP9 MPP1 MRC1 MREG MSR1 MYD88 MYO1F NABP1 NCEH1 NCF2 NCSTN NEK6 NFAM1 NINJ1 NPC2 NPL NR1H3 NRP1 NRP2 NUCB1 NUMB NUPR1 OAZ1 OSBPL8 OSCAR PAPSS1 PARVG PFDN5 PGAM1 PGD PGK1 PIK3AP1 PIK3CB PILRA PLAUR PLBD1 PLD3 PLEK PLEKHO1 PLEKHO2 PLIN2 PLTP PLXDC2 PLXNB2 PLXND1 PPM1M PPP1R18 PPT1 PRKCD PRR13 PRXL2A PRXL2B PSAP PTAFR PTGDS PTPN12 PTPRC PTPRE RAB13 RAB20 RAB31 RAB5C RAC2 RALA RAP1A RAPGEF1 RASSF4 RBM3 RGCC RGS1 RHOA RIN3 RNASE1 RNASEK RNASET2 RNF13 RNF130 ROCK1 S100A10 S100A4 S100A6 SAT1 SCD SCPEP1 SDCBP SELENOH SELENON SERF2 SGK1 SH3BGRL SH3BGRL3 SH3BP5 SH3GLB1 SHTN1 SLAMF8 SLC11A1 SLC15A3 SLC16A3 SLC1A3 SLC26A11 SLC28A3 SLC29A3 SLC2A3 SLC2A5 SLC31A1 SLC37A2 SLC39A11 SLC39A8 SLC43A3 SLC49A3 SLC5A3 SMAP2 SNX10 SPG21 SPI1 SPP1 SQOR SRGN SSBP3 STX7 SYK TBC1D9 TCIRG1 TCN2 TFEC TFRC TGFB1 THEMIS2 TIMP1 TIMP2 TKT TM4SF19 TMBIM6 TMSB4X TNFRSF14 TNS3 TPP1 TPSB2 TREM2 TRPV2 TSPAN33 TTC3 TTYH3 TYROBP UBA52 UBTD1 UCP2 UNC93B1 USF2 VAC14 VAMP8 VAT1 VAV1 VDAC1 VIM VSIG4 WDFY4 WIPF1 ZDHHC20 ZEB2 ZMIZ1 ZNF385A ZYX
